Paper: PMC3734587
Source: Rummagene, which extracts columns of genes from supplementary tables. Genes are given as human symbols even where the study used another organism, and not in the table's order.

Column: supp_M112.023853_mcp.M112.023853-2.xlsx-Supplemental_Table_3-Unnamed_13
Caption: Supplemental Data
Genes (324): TSPAN8, HMOX1, GLS, PAFAH2, PSME1, PSAP, VDAC3, RAB1A, TMIGD1, DLD, RAB5B, ETFA, OCIAD1, SERPINA5, CS, TMEM167A, ATP6V1F, SLC25A3, AZGP1, ECI1, LRG1, TIMM50, BKGD, GSTP1, SLC25A11, PITPNB, ACAA2, ATP5F1A, IDH2, IST1, APOD, HADHA, ECI2, RAB10, ATR, NPTN, SLC22A12, SUCLG1, SLC2A5, TYRP1, RTN3, SLC22A2, PGK1, PARK7, SLC35B2, SLC25A4, COXFA4, APOA2, MDH1, TPI1, TSPAN1, RTN4, SFT2D3, DECR1, ARL6IP5, DPM3, SPR, NCEH1, ACTBL2, VAMP3, DMD, HSD17B10, CADM4, SLC5A12, CD9, PKP1, CEACAM1, ALCAM, TMEM126A, SFXN3, ATP5ME, APMAP, PLVAP, PRSS3, LAMP1, AHNAK, PRDX6, SPRR1B, ECHDC1, MCUR1, SLC25A6, PRDX1, POF1B, ATP5F1B, HIBCH, SLC36A2, RAB5A, UGT2B7, NHERF1, ATP1B1, HMGCL, DCXR, NPC2, HPD, NAT8, MGST3, ACAA1, SLC3A2, SLC37A4, COX20, CD63, PDZK1IP1, PACSIN2, SLC25A5, ACAT1, DNM1L, SLC22A8, KRT9, SLC22A6, MGST2, HPX, NME1-NME2, ALDOB, S100A8, SLC17A5, FH, ENPP6, SLC5A10, ZDHHC3, SLC2A2, APOOL, SFXN2, NCCRP1, KPRP, GLTP, COX7A2, STOM, F11R, TMT1A, LRPPRC, SFXN1, SLC25A20, CASP14, COA3, SCAMP5, RAB1B, SLC29A1, LCE3D, CISD1, SLC34A1, SYNJ2BP, SDHC, XPNPEP2, TGM3, SCPEP1, HBG2, GATD3, DSP, BST1, GRPEL1, CTSC, SNX5, CD81, ATP5MG, OXCT1, CDC42, GGT5, VAMP8, CRYZ, TLR3, ATP5PB, ECHS1, HINT3, PGK2, ACADSB, JUP, TG, CPT2, FXYD2, KPLCE, CACYBP, PLP2, QDPR, CALML5, DCD, CTSA, FOLR1, DPEP1, KRT6B, NCSTN, TMEM14C, APOO, SLC22A13, SCAMP3, SLC17A3, KRT6C, PLGRKT, CXADR, THY1, FBP1, SLC2A9, COMMD5, CCDC90B, TACSTD2, DYNLL1, AK2, CTSD, ATP1B3, HSPD1, SLC46A1, SLC25A1, DSC1, RPS3A, KRT1, BDH1, RDH11, TMX2, LMAN2, HEBP1, PDHB, LBR, SLC25A13, SOD1, TMEM120A, MICOS10, KRT78, CA4, TOMM40, COMMD9, SCAMP1, S100A14, SLC13A2, RPS12, TATDN1, SORD, SPRR2G, TREH, TIMM22, OCIAD2, VDAC2, HADHB, ATP6V1C1, PCK2, FAM151A, ESD, CCT4, ETFB, CD47, ASS1, ANXA4, DSC3, COL1A2, RTN1, VNN1, ALG12, PRELP, TKFC, C21orf140, HSD17B12, MPDU1, MTARC2, TXN, REEP5, FABP5, SYPL1, RAB21, GSDMA, SLC13A3, GNS, PRDX2, WTAP, COTL1, APOH, ENPEP, BSG, SERPINB12, GRHPR, SERPINB4, RAB5C, MAOA, HADH, ARG1, GSTK1, ALPL, SLC2A1, HTATIP2, MME, SFXN5, ATP5MK, SQOR, ECM1, HNRNPA2B1, RAB7A, HNRNPK, LAMP2, GAPDH, SCAMP2, CPQ, CST3, CAT, S100A6, CLDN2, MAL2, ALDH6A1, VAPA, TMEM245, PTGR1, IMMT, GLRX5, VDAC1, SCCPDH, BCAP31, S100A9, TIMCC, VAT1, NNT, ISOC2, FOLR2, HNRNPD, STOML2, DPP4, COX6B1, ANXA2, CLEC3B, DSG1, MTHFD1, MB, UGT1A6, VAPB, TMEM205, CCDC51, COL1A1, PIP, CLRN3

Column: supp_M112.023853_mcp.M112.023853-2.xlsx-Supplemental_Table_6-Unnamed_1
Caption: Supplemental Data
Genes (260): GLRX5, COMMD5, MTARC2, SERPINB12, SFXN5, HBB, CD47, PLP2, GAPDH, RPS12, FBP1, CDSN, LRPPRC, RAB6A, HADHA, HIBCH, BCAP31, ACAA2, XPNPEP2, ECI1, RAB21, TIMM22, MME, CS, HBD, SLC5A12, DCD, NCCRP1, RDH11, RTN4, RAB7A, PITPNB, PTCD1, BSG, FXYD2, SLC17A3, TGM3, MRPL12, SYPL1, PSME1, SLC3A2, HADHB, RAB11B, CXADR, JUP, DSC1, FH, HSD17B10, COX20, SEC22B, SCPEP1, CASP14, COL1A1, MDH1, GSTP1, ATP5PB, APOOL, UBQLN1, CLDN2, SLC22A13, SDHC, CLEC3B, COMMD9, RHD, HEBP1, APOO, RAB10, CPT2, BST1, GSDMA, SLC13A3, SLC2A1, SCAMP3, FABP5, GGT5, APMAP, UBE2N, TATDN1, TPI1, CTNNA1, ALCAM, DPEP1, SLC25A3, HINT3, COX7A2, PDHB, KPRP, KPLCE, SLC35B2, RAP1B, ATP5F1B, PRDX1, DECR1, SLC17A5, PDZK1IP1, SCAMP1, CCDC90B, COL1A2, LAMP2, CA4, CTSC, NCSTN, ATP5MG, SNX5, MCUR1, F11R, MGST3, ETFA, APOA2, ATP1B3, SPR, MICOS10, HMOX1, ECI2, HNRNPA2B1, PGK1, CD81, VAPB, TMT1A, REEP5, GGT1, GATD3, HLA-DRA, BDH1, OCIAD1, FOLR2, TIMCC, GRHPR, VDAC1, ENPP6, PAFAH2, PTGR1, DPP4, SFXN2, S100A7, SLC2A9, SLC25A13, GSTT1, APOD, ACAT1, VAMP8, AZGP1, ATP6V1F, ANXA4, S100A6, COX6B1, SLC5A10, NNT, UGT2B7, FAM151A, ANXA2, PRELP, GLS, NME1-NME2, GSTK1, OCIAD2, ATP5F1A, GNS, HPX, ENPEP, SLC22A12, SORD, ETFB, VDAC3, TKFC, SCAMP2, TMIGD1, SLC25A1, SPRR2G, ISOC2, PSAP, ALDH6A1, ARG1, NDUFA11, IMMT, PDZK1, KRT78, RAB1A, HNRNPD, STOM, SLC25A11, SLC37A4, SOD1, ARF1, TIMM50, TREH, AHNAK, APOH, CCT4, NPC2, NPTN, CD9, VNN1, GLTP, SLC2A5, DSP, RAB5C, SFXN1, APOC3, LAMP1, TMEM205, HMGCL, HADH, S100A9, DPM3, SLC36A2, SCCPDH, KRT9, KRT1, PKP1, PARK7, SLC22A6, PCK2, HSPD1, S100A8, VDAC2, PECAM1, S100A14, NAT8, ALDOB, HPD, DSG1, MB, STOML2, COTL1, TXN, SLC13A2, OXCT1, CAT, ASS1, CCDC51, NHERF1, PLVAP, SLC22A2, COA3, RTN3, COXFA4, FOLR1, PACSIN2, AK2, CACYBP, TG, CISD1, PLGRKT, PIP, HBA1, ACAA1, QDPR, SLC25A5, SOD2, IDH2, VAPA, RAB5A, SLC22A8, ECHS1, RAB1B, SQOR, TACSTD2, ALPL, PRDX6
